Paper: PMC7573361
Gene lists read by software from the paper's tables and supplementary files (Rummagene). Names were converted to human gene symbols, whatever the organism studied; row order is not kept.

Column: Table_4.xlsx-Supplemental_table_4_xlsx-ENSGHS; Table_4.xlsx-Supplemental_table_4_xlsx-HGNC
Caption: intergenic region of HIVEP2 belonging to the top 2.5% strongest peaks (Figure 6C and **Supplemental Table 4**)  Click here for additional data file
Genes (9): ARID5B ELK3 ETV3 HIVEP2 IRF7 KLF7 MXD1 NFKB1 REL

Column: DataSheet_1.docx-0-Gene
Caption: repositories. The names of the repository/repositories and accession number(s) can be found in the article/**Supplementary Material**  Click here for additional data file
Genes (18): CD163 CD200R1 FCGR1A GAPDH HDAC1 HDAC10 HDAC11 HDAC2 HDAC3 HDAC4 HDAC5 HDAC6 HDAC7 HDAC8 HDAC9 HPRT1 IL6 SIRT1

Column: Table_3.xlsx-table_S3-ENS
Caption: factors (TFs) (50) indicated that 388 TFs were significantly differentially expressed (Figure 6A and **Supplemental Table 3**)  Click here for additional data file
Genes (1128): ADNP ADNP2 AEBP1 AEBP2 AHCTF1 AHDC1 AHR AHRR AKAP8 AKAP8L AKNA ANKZF1 ARHGAP35 ARID2 ARID3A ARID3B ARID5A ARID5B ARNT ARNT2 ASCL2 ASH1L ATF1 ATF2 ATF3 ATF4 ATF5 ATF6 ATF6B ATF7 ATF7-NPFF ATMIN ATOH8 BACH1 BACH2 BATF BATF2 BATF3 BAZ2A BAZ2B BBX BCL11A BCL11B BCL6 BHLHE22 BHLHE40 BHLHE41 BMAL1 BMAL2 BPTF BRF2 CAMTA1 CAMTA2 CARF CASZ1 CC2D1A CCDC17 CDC5L CEBPA CEBPB CEBPD CEBPE CEBPG CEBPZ CENPB CENPS CENPT CENPX CGGBP1 CHAMP1 CHCHD3 CIC CLOCK CREB1 CREB3 CREB3L2 CREB3L4 CREB5 CREBL2 CREBZF CREM CSRNP1 CSRNP2 CTCF CUX1 CXXC1 CXXC5 DACH1 DBP DDIT3 DEAF1 DMTF1 DNMT1 DNTTIP1 DOT1L DR1 DRAP1 DRGX E2F1 E2F2 E2F3 E2F4 E2F5 E2F6 E2F7 E2F8 E4F1 EBF1 EBF4 EEA1 EGR1 EGR2 EGR3 EHF ELF1 ELF2 ELF4 ELK1 ELK3 ELK4 EOMES EPAS1 ERF ESR1 ESR2 ESRRA ETS1 ETS2 ETV3 ETV3L ETV5 ETV6 ETV7 FBXL19 FIZ1 FLI1 FLYWCH1 FOS FOSB FOSL1 FOSL2 FOXC1 FOXD2 FOXF1 FOXJ2 FOXJ3 FOXK1 FOXK2 FOXM1 FOXN2 FOXN3 FOXO1 FOXO3 FOXO4 FOXP1 FOXP3 FOXP4 GABPA GATA1 GATA2 GATA3 GATAD2A GATAD2B GFI1 GFI1B GLI1 GLI3 GLI4 GLIS2 GLIS3 GLMP GLYR1 GMEB1 GMEB2 GPBP1 GPBP1L1 GRHL1 GTF2B GTF2I GTF2IRD1 GTF2IRD2 GTF2IRD2B GTF3A GZF1 HBP1 HDX HES1 HES4 HES6 HESX1 HEY1 HHEX HIC1 HIC2 HIF1A HINFP HIVEP1 HIVEP2 HIVEP3 HLF HLX HMBOX1 HMG20A HMG20B HMGA1 HMGN3 HOXA1 HOXA5 HOXB2 HOXB3 HOXB4 HOXC4 HSF1 HSF2 HSF4 HSF5 IKZF1 IKZF2 IKZF3 IKZF4 IKZF5 INSM1 IRF1 IRF2 IRF3 IRF4 IRF5 IRF6 IRF7 IRF8 IRF9 JAZF1 JDP2 JRK JRKL JUN JUNB JUND KAT7 KCMF1 KDM2A KDM2B KDM5B KIN KLF1 KLF10 KLF11 KLF12 KLF13 KLF16 KLF2 KLF3 KLF4 KLF5 KLF6 KLF7 KLF8 KLF9 KMT2A KMT2B L3MBTL1 L3MBTL3 L3MBTL4 LCOR LCORL LEF1 LHX2 LHX4 LIN54 LTF LYL1 MAF MAFB MAFF MAFG MAFK MAX MAZ MBD1 MBD2 MBD3 MBD4 MBD6 MBNL2 MECP2 MEF2A MEF2C MEF2D MEIS1 MEIS3 MEOX1 MGA MITF MLX MLXIP MNT MSANTD1 MSANTD3 MSANTD4 MSC MTERF1 MTERF2 MTERF3 MTERF4 MTF1 MTF2 MXD1 MXD3 MXD4 MXI1 MYB MYBL1 MYBL2 MYC MYCL MYNN MYPOP MYRF MYSM1 MZF1 NACC2 NAIF1 NCOA1 NCOA2 NCOA3 NFAT5 NFATC1 NFATC2 NFATC3 NFE2 NFE2L1 NFE2L2 NFE2L3 NFIA NFIC NFIL3 NFIX NFKB1 NFKB2 NFX1 NFXL1 NFYA NFYB NFYC NKRF NKX3-1 NME2 NPAS2 NR1D1 NR1D2 NR1H2 NR1H3 NR2C1 NR2C2 NR2F6 NR3C1 NR3C2 NR4A1 NR4A2 NR4A3 NR6A1 NRF1 NRL OLIG1 OLIG2 OSR2 PA2G4 PATZ1 PAX5 PAX8 PBX1 PBX2 PBX3 PBX4 PCGF2 PCGF6 PHF1 PHF19 PHF20 PHF21A PIN1 PKNOX1 PLAG1 PLAGL1 PLAGL2 PLSCR1 POGK POU2AF1 POU2F1 POU2F2 POU3F1 POU5F1B POU6F1 PPARA PPARD PPARG PRDM1 PRDM10 PRDM15 PRDM16 PRDM2 PRDM4 PRDM8 PREB PRMT3 PROX2 PRR12 PURA PURB RAG1 RARA RARG RBAK RBCK1 RBPJ RBSN REL RELA RELB REPIN1 REST REXO4 RFX1 RFX2 RFX3 RFX5 RFX7 RFX8 RLF RORA RORB RORC RREB1 RUNX1 RUNX2 RUNX3 RXRA RXRB SAFB SAFB2 SALL2 SATB1 SATB2 SCMH1 SCML4 SETBP1 SETDB1 SETDB2 SGSM2 SKI SKIL SKOR1 SLC2A4RG SMAD1 SMAD3 SMAD4 SMAD5 SMYD3 SNAI1 SNAI3 SNAPC2 SNAPC4 SNAPC5 SON SOX12 SOX13 SOX15 SOX30 SOX4 SOX5 SOX6 SOX8 SP1 SP100 SP110 SP140 SP140L SP2 SP3 SP4 SPEN SPI1 SPIB SRCAP SREBF1 SREBF2 SRF ST18 STAT1 STAT2 STAT3 STAT4 STAT5A STAT5B STAT6 TAL1 TBP TBPL1 TBX19 TBX21 TBX6 TCF12 TCF20 TCF3 TCF4 TCF7 TCF7L1 TCF7L2 TCFL5 TEAD2 TEF TERF1 TERF2 TET1 TET2 TET3 TFAP2E TFAP4 TFCP2 TFCP2L1 TFDP1 TFDP2 TFE3 TFEB TFEC TGIF1 TGIF2 THAP1 THAP11 THAP12 THAP2 THAP3 THAP4 THAP5 THAP6 THAP7 THAP8 THAP9 THRA THRB THYN1 TIGD1 TIGD2 TIGD5 TIGD6 TIGD7 TMF1 TOPORS TP53 TRAFD1 TRERF1 TRPS1 TSC22D1 TSHZ1 TSHZ2 TSHZ3 TTF1 UBP1 USF1 USF2 USF3 VDR VENTX VEZF1 VSX2 WIZ XBP1 XPA YBX1 YBX3 YY1 ZBED1 ZBED11 ZBED2 ZBED3 ZBED4 ZBED5 ZBED6 ZBTB1 ZBTB10 ZBTB11 ZBTB12 ZBTB14 ZBTB16 ZBTB17 ZBTB18 ZBTB2 ZBTB20 ZBTB21 ZBTB22 ZBTB24 ZBTB25 ZBTB26 ZBTB3 ZBTB32 ZBTB33 ZBTB34 ZBTB35 ZBTB37 ZBTB38 ZBTB39 ZBTB4 ZBTB40 ZBTB41 ZBTB42 ZBTB43 ZBTB44 ZBTB45 ZBTB46 ZBTB47 ZBTB48 ZBTB49 ZBTB5 ZBTB6 ZBTB7A ZBTB7B ZC3H8 ZEB1 ZEB2 ZFAT ZFHX2 ZFHX3 ZFP1 ZFP14 ZFP2 ZFP28 ZFP3 ZFP30 ZFP37 ZFP41 ZFP62 ZFP64 ZFP69 ZFP69B ZFP82 ZFP90 ZFP91 ZFP92 ZFPM1 ZFPM2 ZFTA ZFX ZFY ZGLP1 ZGPAT ZHX1 ZHX2 ZHX3 ZIK1 ZKSCAN1 ZKSCAN2 ZKSCAN3 ZKSCAN4 ZKSCAN5 ZKSCAN7 ZKSCAN8 ZMAT1 ZNF10 ZNF100 ZNF101 ZNF107 ZNF112 ZNF12 ZNF121 ZNF124 ZNF132 ZNF133 ZNF134 ZNF135 ZNF136 ZNF138 ZNF14 ZNF140 ZNF141 ZNF142 ZNF143 ZNF146 ZNF148 ZNF154 ZNF155 ZNF16 ZNF160 ZNF165 ZNF169 ZNF17 ZNF174 ZNF175 ZNF18 ZNF180 ZNF181 ZNF182 ZNF184 ZNF189 ZNF19 ZNF195 ZNF197 ZNF2 ZNF200 ZNF202 ZNF205 ZNF207 ZNF208 ZNF211 ZNF212 ZNF213 ZNF217 ZNF219 ZNF22 ZNF221 ZNF222 ZNF223 ZNF224 ZNF225 ZNF226 ZNF227 ZNF229 ZNF23 ZNF230 ZNF232 ZNF233 ZNF234 ZNF235 ZNF236 ZNF239 ZNF24 ZNF248 ZNF25 ZNF250 ZNF251 ZNF253 ZNF254 ZNF256 ZNF257 ZNF26 ZNF260 ZNF263 ZNF264 ZNF266 ZNF267 ZNF268 ZNF273 ZNF274 ZNF275 ZNF276 ZNF277 ZNF28 ZNF280B ZNF280C ZNF280D ZNF281 ZNF282 ZNF283 ZNF284 ZNF285 ZNF286A ZNF287 ZNF292 ZNF296 ZNF3 ZNF30 ZNF300 ZNF302 ZNF304 ZNF311 ZNF316 ZNF317 ZNF318 ZNF319 ZNF32 ZNF320 ZNF322 ZNF324 ZNF324B ZNF326 ZNF329 ZNF331 ZNF333 ZNF334 ZNF335 ZNF337 ZNF33A ZNF33B ZNF34 ZNF341 ZNF343 ZNF345 ZNF346 ZNF347 ZNF35 ZNF350 ZNF354A ZNF354B ZNF354C ZNF358 ZNF362 ZNF365 ZNF366 ZNF367 ZNF37A ZNF382 ZNF383 ZNF384 ZNF385A ZNF385C ZNF391 ZNF394 ZNF395 ZNF396 ZNF397 ZNF398 ZNF404 ZNF407 ZNF408 ZNF41 ZNF410 ZNF414 ZNF415 ZNF416 ZNF417 ZNF418 ZNF419 ZNF420 ZNF425 ZNF426 ZNF428 ZNF429 ZNF43 ZNF430 ZNF431 ZNF432 ZNF433 ZNF436 ZNF438 ZNF439 ZNF44 ZNF440 ZNF441 ZNF442 ZNF443 ZNF444 ZNF445 ZNF446 ZNF449 ZNF45 ZNF451 ZNF460 ZNF461 ZNF462 ZNF467 ZNF468 ZNF469 ZNF470 ZNF471 ZNF473 ZNF48 ZNF480 ZNF483 ZNF484 ZNF485 ZNF486 ZNF487 ZNF490 ZNF491 ZNF493 ZNF496 ZNF497 ZNF500 ZNF501 ZNF502 ZNF503 ZNF506 ZNF507 ZNF510 ZNF511 ZNF512 ZNF512B ZNF513 ZNF514 ZNF516 ZNF517 ZNF518A ZNF518B ZNF519 ZNF521 ZNF524 ZNF525 ZNF526 ZNF527 ZNF528 ZNF529 ZNF530 ZNF532 ZNF540 ZNF541 ZNF543 ZNF544 ZNF546 ZNF547 ZNF548 ZNF549 ZNF550 ZNF551 ZNF552 ZNF554 ZNF555 ZNF557 ZNF558 ZNF559 ZNF561 ZNF562 ZNF563 ZNF565 ZNF566 ZNF567 ZNF568 ZNF569 ZNF57 ZNF570 ZNF571 ZNF572 ZNF573 ZNF574 ZNF575 ZNF576 ZNF577 ZNF578 ZNF579 ZNF580 ZNF581 ZNF582 ZNF583 ZNF584 ZNF585A ZNF585B ZNF586 ZNF587 ZNF587B ZNF589 ZNF592 ZNF594 ZNF595 ZNF596 ZNF597 ZNF598 ZNF599 ZNF600 ZNF605 ZNF606 ZNF607 ZNF608 ZNF609 ZNF610 ZNF611 ZNF613 ZNF614 ZNF615 ZNF616 ZNF618 ZNF619 ZNF620 ZNF621 ZNF623 ZNF624 ZNF626 ZNF627 ZNF628 ZNF629 ZNF630 ZNF639 ZNF641 ZNF644 ZNF646 ZNF649 ZNF652 ZNF653 ZNF654 ZNF655 ZNF658 ZNF66 ZNF660 ZNF662 ZNF664 ZNF665 ZNF667 ZNF668 ZNF669 ZNF670 ZNF671 ZNF672 ZNF674 ZNF675 ZNF677 ZNF678 ZNF680 ZNF681 ZNF682 ZNF683 ZNF684 ZNF687 ZNF688 ZNF689 ZNF69 ZNF691 ZNF692 ZNF696 ZNF697 ZNF699 ZNF7 ZNF70 ZNF700 ZNF701 ZNF703 ZNF704 ZNF706 ZNF707 ZNF708 ZNF71 ZNF710 ZNF711 ZNF713 ZNF714 ZNF717 ZNF718 ZNF721 ZNF724 ZNF726 ZNF736 ZNF737 ZNF74 ZNF740 ZNF746 ZNF747 ZNF749 ZNF75A ZNF75D ZNF76 ZNF761 ZNF763 ZNF764 ZNF765 ZNF766 ZNF768 ZNF77 ZNF770 ZNF771 ZNF772 ZNF773 ZNF774 ZNF775 ZNF776 ZNF777 ZNF778 ZNF780A ZNF780B ZNF782 ZNF783 ZNF784 ZNF785 ZNF786 ZNF787 ZNF789 ZNF79 ZNF790 ZNF791 ZNF792 ZNF793 ZNF799 ZNF8 ZNF80 ZNF800 ZNF804A ZNF805 ZNF808 ZNF81 ZNF813 ZNF814 ZNF816 ZNF821 ZNF823 ZNF827 ZNF829 ZNF83 ZNF830 ZNF831 ZNF835 ZNF836 ZNF837 ZNF84 ZNF841 ZNF844 ZNF845 ZNF846 ZNF85 ZNF850 ZNF852 ZNF853 ZNF860 ZNF865 ZNF875 ZNF879 ZNF880 ZNF888 ZNF891 ZNF892 ZNF90 ZNF91 ZNF92 ZNF93 ZSCAN12 ZSCAN16 ZSCAN18 ZSCAN2 ZSCAN20 ZSCAN21 ZSCAN22 ZSCAN25 ZSCAN26 ZSCAN29 ZSCAN30 ZSCAN31 ZSCAN32 ZSCAN5A ZSCAN9 ZUP1 ZXDA ZXDB ZXDC ZZZ3

Column: Table_3.xlsx-table_S3-hgnc_symbol
Caption: factors (TFs) (50) indicated that 388 TFs were significantly differentially expressed (Figure 6A and **Supplemental Table 3**)  Click here for additional data file
Genes (1127): ADNP ADNP2 AEBP1 AEBP2 AHCTF1 AHDC1 AHR AHRR AKAP8 AKAP8L AKNA ANKZF1 ARHGAP35 ARID2 ARID3A ARID3B ARID5A ARID5B ARNT ARNT2 ASCL2 ASH1L ATF1 ATF2 ATF3 ATF4 ATF5 ATF6 ATF6B ATF7 ATMIN ATOH8 BACH1 BACH2 BATF BATF2 BATF3 BAZ2A BAZ2B BBX BCL11A BCL11B BCL6 BHLHE22 BHLHE40 BHLHE41 BMAL1 BMAL2 BPTF BRF2 CAMTA1 CAMTA2 CARF CASZ1 CC2D1A CCDC17 CDC5L CEBPA CEBPB CEBPD CEBPE CEBPG CEBPZ CENPB CENPS CENPT CENPX CGGBP1 CHAMP1 CHCHD3 CIC CLOCK CREB1 CREB3 CREB3L2 CREB3L4 CREB5 CREBL2 CREBZF CREM CSRNP1 CSRNP2 CTCF CUX1 CXXC1 CXXC5 DACH1 DBP DDIT3 DEAF1 DMTF1 DNMT1 DNTTIP1 DOT1L DR1 DRAP1 DRGX E2F1 E2F2 E2F3 E2F4 E2F5 E2F6 E2F7 E2F8 E4F1 EBF1 EBF4 EEA1 EGR1 EGR2 EGR3 EHF ELF1 ELF2 ELF4 ELK1 ELK3 ELK4 EOMES EPAS1 ERF ESR1 ESR2 ESRRA ETS1 ETS2 ETV3 ETV3L ETV5 ETV6 ETV7 FBXL19 FIZ1 FLI1 FLYWCH1 FOS FOSB FOSL1 FOSL2 FOXC1 FOXD2 FOXF1 FOXJ2 FOXJ3 FOXK1 FOXK2 FOXM1 FOXN2 FOXN3 FOXO1 FOXO3 FOXO4 FOXP1 FOXP3 FOXP4 GABPA GATA1 GATA2 GATA3 GATAD2A GATAD2B GFI1 GFI1B GLI1 GLI3 GLI4 GLIS2 GLIS3 GLMP GLYR1 GMEB1 GMEB2 GPBP1 GPBP1L1 GRHL1 GTF2B GTF2I GTF2IRD1 GTF2IRD2 GTF2IRD2B GTF3A GZF1 HBP1 HDX HES1 HES4 HES6 HESX1 HEY1 HHEX HIC1 HIC2 HIF1A HINFP HIVEP1 HIVEP2 HIVEP3 HLF HLX HMBOX1 HMG20A HMG20B HMGA1 HMGN3 HOMEZ HOXA1 HOXA5 HOXB2 HOXB3 HOXB4 HOXC4 HSF1 HSF2 HSF4 HSF5 IKZF1 IKZF2 IKZF3 IKZF4 IKZF5 INSM1 IRF1 IRF2 IRF3 IRF4 IRF5 IRF6 IRF7 IRF8 IRF9 JAZF1 JDP2 JRK JRKL JUN JUNB JUND KAT7 KCMF1 KDM2A KDM2B KDM5B KIN KLF1 KLF10 KLF11 KLF12 KLF13 KLF16 KLF2 KLF3 KLF4 KLF5 KLF6 KLF7 KLF8 KLF9 KMT2A KMT2B L3MBTL1 L3MBTL3 L3MBTL4 LCOR LCORL LEF1 LHX2 LHX4 LIN54 LTF LYL1 MAF MAFB MAFF MAFG MAFK MAX MAZ MBD1 MBD2 MBD3 MBD4 MBD6 MBNL2 MECP2 MEF2A MEF2C MEF2D MEIS1 MEIS3 MEOX1 MGA MITF MLX MLXIP MNT MSANTD1 MSANTD3 MSANTD4 MSC MTERF1 MTERF2 MTERF3 MTERF4 MTF1 MTF2 MXD1 MXD3 MXD4 MXI1 MYB MYBL1 MYBL2 MYC MYCL MYNN MYPOP MYRF MYSM1 MZF1 NACC2 NAIF1 NCOA1 NCOA2 NCOA3 NFAT5 NFATC1 NFATC2 NFATC3 NFE2 NFE2L1 NFE2L2 NFE2L3 NFIA NFIC NFIL3 NFIX NFKB1 NFKB2 NFX1 NFXL1 NFYA NFYB NFYC NKRF NKX3-1 NME2 NPAS2 NR1D1 NR1D2 NR1H2 NR1H3 NR2C1 NR2C2 NR2F6 NR3C1 NR3C2 NR4A1 NR4A2 NR4A3 NR6A1 NRF1 NRL OLIG1 OLIG2 OSR2 PA2G4 PATZ1 PAX5 PAX8 PBX1 PBX2 PBX3 PBX4 PCGF2 PCGF6 PHF1 PHF19 PHF20 PHF21A PIN1 PKNOX1 PLAG1 PLAGL1 PLAGL2 PLSCR1 POGK POU2AF1 POU2F1 POU2F2 POU3F1 POU5F1B POU6F1 PPARA PPARD PPARG PRDM1 PRDM10 PRDM15 PRDM16 PRDM2 PRDM4 PRDM8 PREB PRMT3 PROX2 PRR12 PURA PURB RAG1 RARA RARG RBAK RBCK1 RBPJ RBSN REL RELA RELB REPIN1 REST REXO4 RFX1 RFX2 RFX3 RFX5 RFX7 RFX8 RLF RORA RORB RORC RREB1 RUNX1 RUNX2 RUNX3 RXRA RXRB SAFB SAFB2 SALL2 SATB1 SATB2 SCMH1 SCML4 SETBP1 SETDB1 SETDB2 SGSM2 SKI SKIL SKOR1 SLC2A4RG SMAD1 SMAD3 SMAD4 SMAD5 SMYD3 SNAI1 SNAI3 SNAPC2 SNAPC4 SNAPC5 SON SOX12 SOX13 SOX15 SOX30 SOX4 SOX5 SOX6 SOX8 SP1 SP100 SP110 SP140 SP140L SP2 SP3 SP4 SPEN SPI1 SPIB SRCAP SREBF1 SREBF2 SRF ST18 STAT1 STAT2 STAT3 STAT4 STAT5A STAT5B STAT6 TAL1 TBP TBPL1 TBX19 TBX21 TBX6 TCF12 TCF20 TCF3 TCF4 TCF7 TCF7L1 TCF7L2 TCFL5 TEAD2 TEF TERF1 TERF2 TET1 TET2 TET3 TFAP2E TFAP4 TFCP2 TFCP2L1 TFDP1 TFDP2 TFE3 TFEB TFEC TGIF1 TGIF2 THAP1 THAP11 THAP12 THAP2 THAP3 THAP4 THAP5 THAP6 THAP7 THAP8 THAP9 THRA THRB THYN1 TIGD1 TIGD2 TIGD5 TIGD6 TIGD7 TMF1 TOPORS TP53 TRAFD1 TRERF1 TRPS1 TSC22D1 TSHZ1 TSHZ2 TSHZ3 TTF1 UBP1 USF1 USF2 USF3 VDR VENTX VEZF1 VSX2 WIZ XBP1 XPA YBX1 YBX3 YY1 ZBED1 ZBED11 ZBED2 ZBED3 ZBED4 ZBED5 ZBED6 ZBTB1 ZBTB10 ZBTB11 ZBTB12 ZBTB14 ZBTB16 ZBTB17 ZBTB18 ZBTB2 ZBTB20 ZBTB21 ZBTB22 ZBTB24 ZBTB25 ZBTB26 ZBTB3 ZBTB32 ZBTB33 ZBTB34 ZBTB35 ZBTB37 ZBTB38 ZBTB39 ZBTB4 ZBTB40 ZBTB41 ZBTB42 ZBTB43 ZBTB44 ZBTB45 ZBTB46 ZBTB47 ZBTB48 ZBTB49 ZBTB5 ZBTB6 ZBTB7A ZBTB7B ZC3H8 ZEB1 ZEB2 ZFAT ZFHX2 ZFHX3 ZFP1 ZFP14 ZFP2 ZFP28 ZFP3 ZFP30 ZFP37 ZFP41 ZFP62 ZFP64 ZFP69 ZFP69B ZFP82 ZFP90 ZFP91 ZFP92 ZFPM1 ZFPM2 ZFTA ZFX ZFY ZGLP1 ZGPAT ZHX1 ZHX2 ZHX3 ZIK1 ZKSCAN1 ZKSCAN2 ZKSCAN3 ZKSCAN4 ZKSCAN5 ZKSCAN7 ZKSCAN8 ZMAT1 ZNF10 ZNF100 ZNF101 ZNF107 ZNF112 ZNF117 ZNF12 ZNF121 ZNF124 ZNF132 ZNF133 ZNF134 ZNF135 ZNF136 ZNF138 ZNF14 ZNF140 ZNF141 ZNF142 ZNF143 ZNF146 ZNF148 ZNF154 ZNF155 ZNF16 ZNF160 ZNF165 ZNF169 ZNF17 ZNF174 ZNF175 ZNF18 ZNF180 ZNF181 ZNF182 ZNF184 ZNF189 ZNF19 ZNF195 ZNF197 ZNF2 ZNF200 ZNF202 ZNF205 ZNF207 ZNF208 ZNF211 ZNF212 ZNF213 ZNF217 ZNF219 ZNF22 ZNF221 ZNF222 ZNF223 ZNF224 ZNF225 ZNF226 ZNF227 ZNF229 ZNF23 ZNF230 ZNF232 ZNF233 ZNF234 ZNF235 ZNF236 ZNF239 ZNF24 ZNF248 ZNF25 ZNF250 ZNF251 ZNF253 ZNF254 ZNF256 ZNF257 ZNF26 ZNF260 ZNF263 ZNF264 ZNF266 ZNF267 ZNF268 ZNF273 ZNF274 ZNF275 ZNF276 ZNF277 ZNF28 ZNF280B ZNF280C ZNF280D ZNF281 ZNF282 ZNF283 ZNF284 ZNF285 ZNF286A ZNF287 ZNF292 ZNF296 ZNF3 ZNF30 ZNF300 ZNF302 ZNF304 ZNF311 ZNF316 ZNF317 ZNF318 ZNF319 ZNF32 ZNF320 ZNF322 ZNF324 ZNF324B ZNF326 ZNF329 ZNF331 ZNF333 ZNF334 ZNF335 ZNF337 ZNF33A ZNF33B ZNF34 ZNF341 ZNF343 ZNF345 ZNF346 ZNF347 ZNF35 ZNF350 ZNF354A ZNF354B ZNF354C ZNF358 ZNF362 ZNF365 ZNF366 ZNF367 ZNF37A ZNF382 ZNF383 ZNF384 ZNF385A ZNF385C ZNF391 ZNF394 ZNF395 ZNF396 ZNF397 ZNF398 ZNF404 ZNF407 ZNF408 ZNF41 ZNF410 ZNF414 ZNF415 ZNF416 ZNF417 ZNF418 ZNF419 ZNF420 ZNF425 ZNF426 ZNF428 ZNF429 ZNF43 ZNF430 ZNF431 ZNF432 ZNF433 ZNF436 ZNF438 ZNF439 ZNF44 ZNF440 ZNF441 ZNF442 ZNF443 ZNF444 ZNF445 ZNF446 ZNF449 ZNF45 ZNF451 ZNF460 ZNF461 ZNF462 ZNF467 ZNF468 ZNF469 ZNF470 ZNF471 ZNF473 ZNF48 ZNF480 ZNF483 ZNF484 ZNF485 ZNF486 ZNF487 ZNF490 ZNF491 ZNF493 ZNF496 ZNF497 ZNF500 ZNF501 ZNF502 ZNF503 ZNF506 ZNF507 ZNF510 ZNF511 ZNF512 ZNF512B ZNF513 ZNF514 ZNF516 ZNF517 ZNF518A ZNF518B ZNF519 ZNF521 ZNF524 ZNF525 ZNF526 ZNF527 ZNF528 ZNF529 ZNF530 ZNF532 ZNF540 ZNF541 ZNF543 ZNF544 ZNF546 ZNF547 ZNF548 ZNF549 ZNF550 ZNF551 ZNF552 ZNF554 ZNF555 ZNF557 ZNF558 ZNF559 ZNF561 ZNF562 ZNF563 ZNF565 ZNF566 ZNF567 ZNF568 ZNF569 ZNF57 ZNF570 ZNF571 ZNF572 ZNF573 ZNF574 ZNF575 ZNF576 ZNF577 ZNF578 ZNF579 ZNF580 ZNF581 ZNF582 ZNF583 ZNF584 ZNF585A ZNF585B ZNF586 ZNF587 ZNF587B ZNF589 ZNF592 ZNF594 ZNF595 ZNF596 ZNF597 ZNF598 ZNF599 ZNF600 ZNF605 ZNF606 ZNF607 ZNF608 ZNF609 ZNF610 ZNF611 ZNF613 ZNF614 ZNF615 ZNF616 ZNF618 ZNF619 ZNF620 ZNF621 ZNF623 ZNF624 ZNF626 ZNF627 ZNF628 ZNF629 ZNF630 ZNF639 ZNF641 ZNF644 ZNF646 ZNF649 ZNF652 ZNF653 ZNF654 ZNF655 ZNF658 ZNF66 ZNF660 ZNF662 ZNF664 ZNF665 ZNF667 ZNF668 ZNF669 ZNF670 ZNF671 ZNF672 ZNF674 ZNF675 ZNF677 ZNF678 ZNF680 ZNF681 ZNF682 ZNF683 ZNF684 ZNF687 ZNF688 ZNF689 ZNF69 ZNF691 ZNF692 ZNF696 ZNF697 ZNF699 ZNF7 ZNF70 ZNF700 ZNF701 ZNF703 ZNF704 ZNF706 ZNF707 ZNF708 ZNF71 ZNF710 ZNF711 ZNF713 ZNF714 ZNF717 ZNF718 ZNF721 ZNF724 ZNF726 ZNF736 ZNF737 ZNF74 ZNF740 ZNF746 ZNF747 ZNF749 ZNF75A ZNF75D ZNF76 ZNF761 ZNF763 ZNF764 ZNF765 ZNF766 ZNF768 ZNF77 ZNF770 ZNF771 ZNF772 ZNF773 ZNF774 ZNF775 ZNF776 ZNF777 ZNF778 ZNF780A ZNF780B ZNF782 ZNF783 ZNF784 ZNF785 ZNF786 ZNF787 ZNF789 ZNF79 ZNF790 ZNF791 ZNF792 ZNF793 ZNF799 ZNF8 ZNF80 ZNF800 ZNF804A ZNF805 ZNF808 ZNF81 ZNF813 ZNF814 ZNF816 ZNF821 ZNF823 ZNF827 ZNF829 ZNF83 ZNF830 ZNF831 ZNF835 ZNF836 ZNF837 ZNF84 ZNF841 ZNF844 ZNF845 ZNF846 ZNF85 ZNF850 ZNF852 ZNF853 ZNF860 ZNF865 ZNF875 ZNF879 ZNF880 ZNF888 ZNF891 ZNF90 ZNF91 ZNF92 ZNF93 ZSCAN12 ZSCAN16 ZSCAN18 ZSCAN2 ZSCAN20 ZSCAN21 ZSCAN22 ZSCAN25 ZSCAN26 ZSCAN29 ZSCAN30 ZSCAN31 ZSCAN32 ZSCAN5A ZSCAN9 ZUP1 ZXDA ZXDB ZXDC
